Paper: PMC4660815
Source: Rummagene, which extracts columns of genes from supplementary tables. Genes are given as human symbols even where the study used another organism, and not in the table's order.

Column: 12864_2015_2217_MOESM1_ESM.docx-4-Unnamed_0
Genes (13): C4A, C5, DIO2, C3, C6, MAB21L3, C2, C9, DIO3, UBA7, ACKR2, C7, CENPX

Column: 12864_2015_2217_MOESM1_ESM.docx-6-Unnamed_0
Genes (14): C4A, ACKR2, DIO2, CENPX, DIO3, C6, C3, C7, UBA7, MAB21L3, C5, C12orf57, C9, C2

Column: 12864_2015_2217_MOESM1_ESM.docx-7-Unnamed_0
Genes (11): C7, MAB21L3, C5, C3, DIO3, ACKR2, DIO2, C6, C4A, UBA7, C2
